Paper: PMC11450007
Source: Rummagene, which extracts columns of genes from supplementary tables. Genes are given as human symbols even where the study used another organism, and not in the table's order.

Column: 210_2024_Article_3120.nxml-Table_1-Gene
Genes (6): CAT, GAPDH, GPX1, GPX2, SOD1, SOD2
